Paper: PMC4450982
Source: Rummagene, which extracts columns of genes from supplementary tables. Genes are given as human symbols even where the study used another organism, and not in the table's order.

Column: 13321_2015_Article_74.nxml--Target
Caption: docking score is a well-known strategy to reduce the molecular weight bias in VS [**3**]  Overview of the screening performance based on the normalized scores obtained by GOLD docking after MOE preparation. Further data on the normalization of the docking performances for Glide and GOLD after MOE and Maestro preparation are available in Additional file 1: Table S4 in the Supporting InformationACEACHEADRB2CATLDHFRERBB2HDAC2HIVPRHSP90JAK3JNK2MDM2P38PI3KGPNPPPARgThrombinTS
Genes (10): DHFR ERBB2 ACE JAK3 HDAC2 MAPK9 MDM2 ACHE ADRB2 PNP
